Source: Rummagene, which extracts columns of genes from supplementary tables. Genes are given as human symbols even where the study used another organism, and not in the table's order.

Genes (11): ATP5PF, F10, F11, F12, F2, F3, F5, F7, F8, F9, MAMLD1
Column: antioxidants-08-00324.nxml--Fraction
Caption: The composition of the 19 obtained fractions was analyzed by the detailed HPLC-ESI-TOF-MS method (**Table 2**)  Collected fractions from a commercial lemon verbena extract (PLX®10) by semi-preparative chromatography, indicating the major compound(s) identified by HPLC-ESI-TOF-MS, the dry weight of the residue of each fraction and the relative amount taking account the injected quantity. Bold numbers correspond to the peaks with the highest intensity in each isolated fractionF1F2F3F4F5F6F7F8F9F10F11F12F13F14F15F16F17F18F19

Paper: PMC6719922
